Paper: PMC12269975 (part 5 of 9)
Source: Rummagene, which extracts columns of genes from supplementary tables. Genes are given as human symbols even where the study used another organism, and not in the table's order.

Column: mmc4.xlsx-GSE97214-Gene_Symbol
Genes (2342): A2M AACS AADAT AASS ABAT ABCA10 ABCA4 ABCA8 ABCA9 ABCB4 ABCB9 ABCC4 ABCC9 ABCG2 ABHD15 ABHD6 ABI3BP ACAA1 ACACA ACAD11 ACADL ACADS ACADSB ACER2 ACKR4 ACKR5 ACLY ACOT11 ACOX2 ACSL1 ACSL3 ACSL4 ACSL5 ACSM1 ACSM2A ACSM3 ACTG1 ACTN2 ACY3 ADA2 ADAM23 ADAMTS13 ADAMTS15 ADAMTS2 ADAMTS5 ADAMTSL2 ADAMTSL3 ADCK5 ADCY5 ADCY7 ADGRA3 ADGRE1 ADGRF5 ADGRG2 ADGRG7 ADH1A ADH1B ADH1C ADH4 ADH6 ADISSP ADM2 ADORA3 ADPRHL1 ADRA2B ADSL AFAP1L2 AFF1 AFF3 AFM AFP AGL AGXT AHNAK2 AIFM2 AIFM3 AJM1 AKAP12 AKAP19 AKR1B10 AKR1B15 AKR1C1 AKR1C2 AKR1C3 AKR1D1 ALAS1 ALB ALDH18A1 ALDH1A3 ALDH1B1 ALDH2 ALDH6A1 ALDH8A1 ALDOA ALDOC ALG3 ALLC ALPK3 ALYREF AMACR AMER1 AMHR2 AMIGO3 AMOT AMOTL2 AMPH ANAPC11 ANGPT2 ANGPTL1 ANGPTL2 ANGPTL3 ANGPTL6 ANK3 ANKRD22 ANKRD24 ANKRD37 ANKRD55 ANKRD65 ANKS1A ANKS6 ANLN ANO10 ANO3 ANTXR2 ANXA10 ANXA2 ANXA3 ANXA8 AOAH AOC3 AP1M2 APBA2 APLNR APOA1 APOA5 APOF AQP4 AQP9 ARFGEF3 ARHGAP10 ARHGAP11A ARHGAP11B ARHGAP20 ARHGAP24 ARHGAP31 ARHGAP39 ARHGEF39 ARHGEF6 ARID3A ARK2C ARMH4 ARSD ART4 ASB4 ASF1B ASNS ASPA ASPDH ASPG ASPH ASPHD1 ASPM ASPN ASRGL1 ASS1 ATAD2 ATAD3C ATOH8 ATP11C ATP13A4 ATP1B2 ATP5MC1 ATP6V1C1 ATP6V1C2 ATP7B AURKA AURKB AUTS2 AXIN2 AXL AZGP1 B3GALT5 B3GAT1 B3GAT3 B3GNT3 B3GNT5 B3GNT8 B4GALT2 BAALC BACE2 BAIAP2L2 BAK1 BBLN BBOF1 BCAM BCAP31 BCAS1 BCAS4 BCKDHB BCL2 BCL2L14 BCL9 BCO2 BDH2 BEND3 BEST1 BEX1 BEX5 BHLHA15 BICDL1 BIRC3 BIRC5 BLM BLOC1S3 BMAL2 BMP10 BMP2K BMP5 BMPER BOLA2 BOLA2B BOLA3 BOP1 BRMS1 BTBD19 BTK BTNL8 BUB1 BUB1B BZW2 C10orf105 C14orf180 C16orf46 C17orf58 C1QB C1QC C1QTNF1 C1QTNF3 C1orf162 C1orf35 C20orf96 C21orf58 C3AR1 C3orf85 C4orf33 C5orf34 C7 C8A C8orf33 C8orf76 C9orf152 C9orf72 CA12 CA2 CA3 CA5A CABP4 CABYR CACNA2D1 CACNG4 CAMK2B CAMK2N2 CAND2 CAP2 CAPG CAPN12 CAPN8 CASS4 CAST CASTOR2 CAT CATSPER2 CATSPERQ CAVIN2 CBFA2T3 CBS CBX4 CBX8 CCBE1 CCDC107 CCDC137 CCDC138 CCDC163 CCDC167 CCDC170 CCDC24 CCDC3 CCDC34 CCHCR1 CCL14 CCL20 CCL21 CCL23 CCL8 CCN1 CCNA2 CCNB1 CCNB2 CCNB3 CCND1 CCNE1 CCNE2 CCNF CCNP CCR1 CCT3 CCT5 CCT6A CCT6B CD109 CD14 CD160 CD163 CD180 CD1D CD200 CD200R1 CD207 CD226 CD24 CD244 CD300A CD300E CD34 CD4 CD5L CD69 CD81 CDA CDADC1 CDC123 CDC14B CDC20 CDC25A CDC25B CDC25C CDC37L1 CDC45 CDC50B CDC6 CDC7 CDCA2 CDCA3 CDCA4 CDCA5 CDCA7 CDCA8 CDH13 CDH19 CDH23 CDH24 CDH5 CDHR2 CDK1 CDKN2A CDKN2C CDKN3 CDPF1 CDT1 CDYL2 CEACAM16 CELF2 CELSR3 CENPA CENPC CENPE CENPF CENPH CENPI CENPK CENPL CENPM CENPQ CENPU CENPW CEP131 CEP15 CEP55 CEP72 CES3 CES4A CES5A CETP CFAP251 CFAP68 CFAP90 CFD CFP CFTR CH25H CHAF1B CHD1L CHD7 CHEK1 CHEK2 CHL1 CHLSN CHML CHMP4C CHN2 CHRDL2 CHRM4 CHST10 CHTF18 CIB2 CIDEB CIP2A CKAP2L CKAP4 CKLF-CMTM1 CKS1B CKS2 CLDN10 CLDN15 CLDN22 CLEC10A CLEC12A CLEC1B CLEC3B CLEC4F CLEC4G CLEC4M CLEC9A CLGN CLIC6 CLN3 CLN8 CLSPN CLVS1 CMPK2 CMSS1 CMTR2 CNDP1 CNGA1 CNIH3 CNIH4 CNNM1 CNPY2 CNPY3-GNMT CNRIP1 CNTN3 CNTN4 COA6 COBLL1 COCH COL11A2 COL14A1 COL15A1 COL24A1 COL25A1 COL4A3 COL4A4 COL6A1 COL6A6 COL7A1 COLEC10 COLEC11 COLEC12 COLGALT2 COMMD4 COMMD5 COPS5 CORO2B COX18 COX6C COXFA4L3 CPAMD8 CPE CPEB3 CPED1 CPN2 CPNE7 CPS1 CR1 CRACD CRACR2B CREB3L3 CRELD2 CRHBP CRIP1 CRIP3 CRISPLD1 CROCC2 CRP CRYBG1 CRYBG2 CSF1R CSF3R CSKMT CSPG4 CSPP1 CSRNP1 CSRNP3 CSRP2 CSTA CSTB CTBS CTH CTNNA3 CTNND2 CTSA CTTNBP2 CTU1 CTXND1 CUTA CX3CR1 CXCL12 CXCL14 CXCL2 CXCL6 CXCR1 CXCR2 CYB5D2 CYBRD1 CYC1 CYGB CYP17A1 CYP1A1 CYP1A2 CYP26A1 CYP27B1 CYP2B6 CYP2C19 CYP2C8 CYP2C9 CYP2J2 CYP2U1 CYP39A1 CYP3A4 CYP3A43 CYP3A7 CYP46A1 CYP4A11 CYP4A22 CYP4F2 CYP4V2 CYP7A1 CYS1 DAAM1 DAAM2 DACH1 DACT1 DAO DAPK2 DBH DBN1 DBT DCAF13 DCAF4 DCAF4L1 DCHS1 DCN DCTPP1 DCXR DDB2 DDIAS DDX11 DDX39A DDX60L DENND2A DEPDC1 DEPDC1B DEPDC7 DERL3 DHCR7 DHRS13 DIAPH3 DIPK2B DIRAS3 DISC1 DIXDC1 DKC1 DLC1 DLG2 DLG3 DLG5 DLGAP5 DLK2 DMD DMGDH DMRTA1 DNAH14 DNAH5 DNAJA4 DNAJB11 DNAJC25 DNAJC6 DNASE1L3 DNLZ DNMT3B DOCK10 DOCK2 DPEP2 DPF3 DPH2 DPP3 DRD1 DRICH1 DSCC1 DSE DSG1 DSN1 DTL DTNA DTYMK DUOX2 DUSP1 DUSP23 DUSP5 DUSP6 DUSP9 DYNLT4 DYNLT5 DZIP1 E2F1 E2F2 E2F5 E2F8 EBF1 ECM1 ECM2 ECT2 EDIL3 EDN1 EDNRB EEF1A2 EEF1AKMT4 EEF1AKMT4-ECE2 EEF1D EEF1E1 EFCAB6 EFCC1 EFNA1 EFNA3 EFNA4 EFNB3 EFS EGR1 EGR2 EGR3 EHD3 EHHADH EHMT2 EID3 EIF2S2 EIF3E EIF3H EIF4A3 EIF4EBP1 EIF5A2 EIF5B EIF6 ELAPOR1 ELAPOR2 ELF3 ELFN2 ELOC ELOVL7 EMB EMC2 EME1 EMID1 EMILIN1 EML1 ENAH ENDOD1 ENG ENO1 ENO3 ENPP2 ENTPD2 ENTREP3 EPB41L3 EPB41L4A EPHA2 EPHA3 EPHB6 EPHX2 EPOR EPPK1 EPRS1 EPS8L3 ERCC6L ERI2 ERICH5 ERRFI1 ESCO2 ESF1 ESM1 ESR1 ESRP1 ESYT3 ETFDH ETS1 ETV4 ETV7 EVI2B EXO1 EXOSC4 EXPH5 EYA2 EYS EZH2 F11 F2R F8 FAAP24 FABP5 FADS1 FADS2 FAIM FAM124A FAM13A FAM149A FAM151A FAM163B FAM167B FAM180A FAM222A FAM241B FAM50A FAM86B1 FANCC FANCD2 FANCE FANCG FANCI FARSB FAS FASN FAT4 FAXDC2 FBF1 FBL FBLIM1 FBLN5 FBP1 FBXL18 FBXL6 FBXO27 FBXO43 FBXW10 FBXW10B FCER1A FCER2 FCGR2B FCGR2C FCGR3A FCGR3B FCN1 FCN2 FCN3 FCRL1 FCRL6 FDPS FEN1 FERMT2 FEZ1 FGD2 FGF11 FGF2 FGF21 FGL2 FHAD1 FHIP1A FHIT FHL1 FICD FIGNL2 FITM1 FKBP11 FKBP1B FLAD1 FLNC FLRT2 FLT3 FLT4 FLVCR1 FMO2 FNDC10 FOLH1 FOS FOSB FOXD2 FOXF1 FOXH1 FOXK2 FOXM1 FOXN4 FOXO1 FOXP2 FOXP4 FPR1 FPR2 FPR3 FREM1 FREM2 FRMD4B FRMD6 FSD1L FSTL1 FTCD FTH1 FTL FUNDC2 FUT2 FXN FXYD6 FYB2 FZD1 FZD4 FZD6 G6PD GAB3 GABARAPL1 GABRE GABRP GADD45A GADD45B GAL3ST1 GALNT12 GALNT14 GALNT16 GAN GAPT GAREM1 GAREM2 GARS1 GAS1 GAS2L3 GATA6 GATM GBA1 GBA3 GBP2 GCDH GCGR GCH1 GCKR GCNT1 GCSAM GDAP1 GDF2 GDNF GFUS GGH GGT5 GIMAP6 GIMAP8 GINS1 GINS2 GINS4 GJC1 GLA GLDN GLMP GLP2R GLS2 GLUD2 GLYATL1 GLYCTK GMNN GNA14 GNAO1 GNAZ GNB4 GNB5 GNE GNG2 GNG7 GNL3 GNMT GOLGA8N GOLGA8O GOLGA8Q GOLGA8R GOLGA8T GORAB GOT2 GP1BA GPAA1 GPAT3 GPAT4 GPATCH4 GPC3 GPD1 GPER1 GPI GPM6A GPM6B GPR143 GPR146 GPR158 GPR17 GPR37L1 GPR62 GPR65 GPR82 GPR88 GPRASP1 GPRIN2 GPSM1 GPT GPT2 GPX2 GPX7 GRAMD1A GRAP GRAPL GREM1 GRHL2 GRHPR GRINA GSDMD GSTA4 GSTM2 GSTM5 GSTO2 GSTZ1 GTF3C6 GTPBP4 GTSE1 GUCY1A1 GUCY1A2 GUCY2C GYS2 GZMK H2AC18 H2AC19 H2AC20 H2AC8 H2AX H2AZ1 H4C14 H4C15 HACD4 HADH HAMP HAND2 HAO1 HBA1 HBA2 HBB HDAC11 HDAC9 HECW2 HELLS HEPACAM HEPN1 HERC3 HERC5 HERC6 HES6 HEY1 HEY2 HGF HGFAC HGH1 HGS HHIP HHIPL2 HILPDA HJURP HK3 HKDC1 HLF HM13 HMCN1 HMGA1 HMGB2 HMGB3 HMGCS1 HMGN2 HMMR HOGA1 HOMER1 HOXB3 HOXB4 HOXB6 HOXD4 HPD HPSE HRAS HRCT1 HRG HROB HS3ST3A1 HSD17B2 HSD17B3 HSF1 HSF4 HSP90AA1 HSP90AB1 HSPA5 HSPB1 HSPD1 HSPE1 HSPE1-MOB4 HTR2B HTRA1 HTRA3 HUNK HYDIN HYOU1 ID1 ID3 IDI1 IDO2 IER2 IFI27L1 IFI44 IFI44L IFIT1 IGF1R IGF2BP1 IGF2BP2 IGF2BP3 IGFALS IGFBP3 IGFBPL1 IGSF10 IGSF3 IKBKG IKZF1 IL10 IL10RA IL13RA2 IL17RE IL18R1 IL1RAP IL20RB IL27 IL2RB IL32 IL33R IL36R ILF2 IMPA2 IMPDH2 INAVA INKA2 INMT INTS7 INTS8 IP6K3 IPCEF1 IQGAP3 IRAG2 IRAK1 IRF8 ITFG1 ITGA6 ITGA9 ITGAD ITGB3 ITGB3BP ITGB8 ITIH4 ITIH5 ITLN1 ITPKA IVD IZUMO4 JAG2 JDP2 JPH1 JPT1 KANK4 KAZN KBTBD11 KCNA3 KCNAB3 KCND3 KCNIP3 KCNJ11 KCNJ15 KCNJ16 KCNJ8 KCNK17 KCNK5 KCNMB4 KCNN2 KCNN3 KCP KCTD12 KCTD14 KCTD17 KDELR3 KDM8 KDR KHDRBS3 KIAA0825 KIF11 KIF14 KIF15 KIF18A KIF18B KIF19 KIF20A KIF20B KIF23 KIF26A KIF2C KIF4A KIFC1 KIFC2 KISS1 KLF9 KLHDC7A KLHL2 KLHL23 KLHL29 KLHL4 KLKB1 KLRF1 KMT5C KNDC1 KNL1 KNSTRN KNTC1 KPNA2 KPNA7 KPTN KRT19 KRT23 KRTCAP2 LAGE3 LAMA2 LAMA4 LAMC3 LAPTM4B LBP LCA5 LCAT LCN2 LDB2 LDHD LECT2 LEF1 LGALS1 LGALS3 LGALS3BP LGALS4 LHX2 LHX6 LIFR LIG4 LILRA1 LILRA2 LILRA5 LILRB1 LILRB2 LILRB5 LIMK2 LIN9 LIPC LMNA LMNB1 LNP1 LOC101929937 LOC102724560 LOC105374298 LOC112268260 LOC112694756 LOX LPAR1 LPAR5 LPGAT1 LRAT LRATD1 LRRC1 LRRC14 LRRC24 LRRC25 LRRC31 LRRC4 LRRC4C LRRC55 LRRC69 LRRC7 LRRC75A LRRK1 LRRK2 LRRN3 LSM2 LSM4 LTBP1 LTK LY9 LYVE1 LYZ MACC1 MACIR MAD2L1 MAF MAF1 MAFB MAGED4 MAGED4B MAGI2 MAL2 MAML2 MAMSTR MAN1C1 MAN2B2 MANF MAP2 MAP3K7CL MAP7D2 MAPK10 MAPK11 MAPK12 MAPK13 MAPK8IP2 MAPT MARCO MASP1 MAT1A MBL2 MBLAC1 MBOAT2 MCC MCF2L2 MCHR1 MCM10 MCM2 MCM3 MCM4 MCM5 MCM6 MCM7 MCM8 MCMDC2 MCOLN3 MCRIP1 MCTP2 MDK ME1 MEFV MELK MESP1 METTL1 MEX3A MFAP3L MFSD2A MGAM MID1IP1 MIF MIOX MIS18A MKI67 MLLT11 MLYCD MME MMEL1 MMP11 MMP17 MMP9 MMRN1 MND1 MNDA MNS1 MOGAT2 MOGAT3 MOSPD1 MPDZ MPEG1 MPP7 MRAP2 MRC1 MRC2 MRNIP MRO MROH1 MROH6 MROH7 MRPL13 MRPL15 MRPL24 MRPL47 MRPL48 MRPS12 MRPS23 MS4A4A MS4A4E MS4A6A MS4A7 MSC MSH2 MSH5 MSI1 MSL3B MSR1 MSRA MSTO1 MT-ATP8 MT-ND4L MT1A MT1E MT1F MT1G MT1H MT1M MT1X MT2A MTBP MTDH MTERF3 MTFP1 MTHFD1 MTHFD1L MTMR7 MTTP MUC1 MUC13 MUC6 MVD MVP MXRA5 MYBL2 MYCT1 MYL6B MYLK MYO10 MYO16 MYO1F MYO7B MYO9A MYOM2 MYZAP N4BP2L1 N4BP3 NAA10 NAA20 NAA80 NAAA NAALAD2 NAALADL2 NABP2 NAGS NALCN NAP1L3 NAP1L5 NARF NAT2 NAT9 NAV3 NAXE NBEA NCAM1 NCAPG NCAPH NCKAP5 NCR3LG1 NDC80 NDFIP2 NDNF NDRG2 NDST3 NDUFAF2 NDUFAF6 NDUFB9 NEB NECAB3 NEFH NEGR1 NEK10 NEK2 NELFE NENF NES NETO2 NEU1 NEURL1 NEURL3 NFAM1 NGF NGFR NHP2 NHS NHSL3 NIBAN3 NID2 NIPAL1 NLGN2 NLRC4 NLRP3 NMB NME1 NME1-NME2 NME2 NMUR1 NOP56 NOP58 NOP9 NOSTRIN NOTUM NOVA1 NPAS2 NPM1 NPM2 NPM3 NPR1 NPY1R NQO1 NR3C2 NR4A1 NR4A2 NR4A3 NRARP NRBP2 NRCAM NRG1 NRG3 NRM NRP2 NRSN2 NRXN3 NSDHL NSMCE2 NT5C NT5DC2 NT5DC4 NTAQ1 NTF3 NTN4 NTRK2 NTRK3 NTS NUDCD1 NUDT1 NUDT14 NUDT6 NUF2 NUP85 NUPR1 NUSAP1 NXF3 OAS2 OIP5 OIT3 OLA1 OLFML1 OLFML2B OLFML3 ONECUT2 ORC1 ORMDL2 OSBP2 OTUB2 OXLD1 P2RX3 P2RY1 P2RY12 P2RY13 P3H2 P4HA2 PABPC1 PABPC1L PACSIN1 PAFAH1B3 PAK1IP1 PALM2AKAP2 PAMR1 PANK1 PAPPA PAQR4 PAQR5 PAQR9 PARP1 PARPBP PBK PBLD PBX1 PCDH18 PCDH9 PCDHAC2 PCDHGA10 PCDHGA12 PCDHGA3 PCDHGB6 PCDHGB7 PCDHGC3 PCK1 PCK2 PCLAF PCOLCE PCSK1N PCSK9 PDCD1LG2 PDCD2L PDCD5 PDCL3 PDE1A PDE2A PDE7B PDE8B PDGFA PDGFC PDGFRA PDK1 PDK4 PDLIM7 PDRG1 PDSS1 PDZD11 PDZK1IP1 PDZRN3 PEAR1 PEDS1 PEG10 PELI2 PEMT PER1 PER2 PER3 PES1 PEX11G PFDN2 PFDN4 PFDN6 PFKP PGD PGLYRP2 PGM1 PGM5 PGP PGR PHETA2 PHKA1 PHLDA1 PHLDA2 PHLDB2 PHOSPHO1 PHOSPHO2-KLHL23 PHPT1 PIF1 PIGC PIGU PIK3R1 PIK3R5 PIR PITPNM3 PKD2 PKHD1 PKMYT1 PKN3 PKNOX2 PLA2G15 PLA2G2D PLA2G4A PLA2G5 PLA2G6 PLAC8 PLAG1 PLAU PLCB1 PLCB2 PLCE1 PLCXD3 PLD4 PLEKHF1 PLEKHF2 PLEKHN1 PLG PLGLB2 PLK1 PLK2 PLLP PLOD2 PLOD3 PLP2 PLPP2 PLPP3 PLPP4 PLPPR1 PLSCR4 PLVAP PLXDC2 PLXNA3 PLXNA4 PM20D2 PNMA2 PNMA3 PNMA8B PNPLA7 POC1A PODXL PODXL2 POF1B POLD1 POLE2 POLQ POLR2K PON1 PON2 PON3 POP4 POU2AF3 POU5F1 PPA1 PPARG PPFIA3 PPIB PPIL1 PPM1E PPM1K PPP1R14B PPP1R3B PRAF2 PRAM1 PRC1 PRCC PRCD PRDX1 PRICKLE1 PRIM1 PRIM2 PRKAA2 PRKAG2 PRKAR2B PRKDC PRKG1 PROM1 PROZ PRR11 PRR15L PRR19 PRR7 PRRG4 PRRT3 PRSS3 PRTFDC1 PRXL2B PSAT1 PSMB4 PSMD14 PSMD4 PSMG3 PSPH PSRC1 PTCH1 PTCHD4 PTGDR PTGDR2 PTGDS PTGER4 PTGFR PTGIS PTGS1 PTGS2 PTH1R PTH2R PTN PTP4A3 PTPN13 PTPN20 PTPRB PTPRD PTPRN2 PTPRO PTPRS PTRH2 PTTG1 PUF60 PUS1 PUSL1 PVALB PWWP2B PWWP3B PXDN PYCARD PYCR1 PYCR3 PYGB PYROXD2 QDPR QTGAL RAB11FIP1 RAB11FIP4 RAB25 RAB34 RAB3B RAB3D RAB6B RABIF RAC3 RACGAP1 RAD21 RAD51 RAD51AP1 RAD51C RAD54L RAG1 RAMP3 RAN RANBP17 RANBP3L RANGAP1 RAP1GAP RARB RASGEF1B RASGRP4 RASSF5 RASSF9 RBIS RBL2 RBM20 RBM24 RBM3 RBM34 RBMS1 RBMS3 RBP4 RBP5 RBP7 RCAN1 RCBTB2 RCC1 RCL1 RDH5 RECQL4 REEP1 RELB RETREG1 REXO5 RFC4 RFLNB RGCC RGL1 RGPD3 RGS18 RGS4 RHBDD3 RHBDL1 RHBG RHEX RHOB RHOF RIDA RIPK2 RIPOR2 RIPOR3 RMI2 RNASEH2A RNASEL RND3 RNF112 RNF125 RNF144B RNF150 RNF152 RNF157 RNF187 RNFT2 ROBO1 ROBO4 ROM1 RPL17 RPL17-C18orf32 RPL22L1 RPL30 RPL36A RPL38 RPL39L RPL7 RPL8 RPLP0 RPLP1 RPLP2 RPP40 RPS10 RPS10-NUDT3 RPS12 RPS18 RPS20 RPS21 RPS27A RPS5 RPS6KL1 RPS7 RPSA RPSA2 RRAGD RRM2 RRP1 RRP12 RRP15 RRP7A RRP9 RRS1 RSAD2 RSPO3 RTKN2 RTL5 RTL8A RTL8C RTN4RL2 RUMY1 RUMY2 RUMY3 RUMY4 RUNDC3B RUNX2 RUSC1 RXFP1 S100A10 S100A8 S100P SAC3D1 SACK1D SACK1F SACK1H SAE1 SALL1 SALL2 SAMD10 SAMD4A SAMD9 SAPCD1 SAPCD2 SARDH SATB1 SCAMP3 SCARA5 SCARF1 SCD5 SCIMP SCML2 SCN7A SCNM1 SCO2 SCRIB SCTR SCX SDC3 SDF2L1 SEC11C SEC14L2 SEC31B SEC61G SELENOM SELP SEMA3D SEMA5A SEMA5B SEMA6D SEPSECS SEPTIN4 SEPTIN5 SERF1A SERF1B SERPINA12 SERPINA4 SERPINB9 SERPINI1 SESN3 SESTD1 SEZ6L2 SF3B4 SFI1 SFN SFRP1 SFRP5 SGCA SGCB SGIP1 SGO1 SGO2 SGPP2 SH2D6 SH3D19 SHARPIN SHC1 SHCBP1 SHD SHH SHISA8 SHMT1 SIGIRR SIGLEC1 SIGLEC10 SIGLEC11 SIGLEC16 SIGLEC5 SIGLEC7 SIGLEC9 SIPA1L2 SKA1 SKA3 SKAP1 SLC10A1 SLC12A2 SLC14A1 SLC16A10 SLC16A12 SLC16A2 SLC16A3 SLC16A4 SLC16A7 SLC19A3 SLC1A2 SLC1A4 SLC22A10 SLC22A17 SLC23A2 SLC24A4 SLC25A19 SLC25A27 SLC25A33 SLC25A37 SLC25A39 SLC25A42 SLC25A47 SLC26A6 SLC27A5 SLC28A3 SLC29A4 SLC2A2 SLC2A5 SLC2A9 SLC31A2 SLC33A2 SLC34A1 SLC35C1 SLC35D1 SLC35D4 SLC37A2 SLC38A2 SLC38A6 SLC39A1 SLC39A4 SLC39A8 SLC41A1 SLC41A3 SLC44A2 SLC45A4 SLC46A3 SLC47A1 SLC4A10 SLC4A11 SLC4A4 SLC50A1 SLC52A2 SLC5A1 SLC5A11 SLC5A3 SLC6A11 SLC6A12 SLC6A13 SLC6A19 SLC7A1 SLC7A11 SLC7A7 SLC7A8 SLC8A1 SLC9A9 SLC9B2 SLC9D1 SLCO1B3 SLCO1B3-SLCO1B7 SLCO2B1 SLFN5 SLITRK6 SMAD6 SMAD7 SMAD9 SMARCA2 SMARCB1 SMC4 SMCO3 SMG5 SMOX SMPD3 SMYD3 SNAI1 SNCG SNED1 SNRPA SNRPB SNRPC SNRPD1 SNRPD2 SNRPE SNRPF SNRPN SNURF SNX22 SNX32 SOAT2 SOCS1 SOCS2 SOD2 SORL1 SORT1 SOWAHA SOWAHB SOX12 SOX4 SPAAR SPAG5 SPART SPATA18 SPATA24 SPATC1L SPC24 SPC25 SPDL1 SPHK1 SPIC SPINK1 SPMIP1 SPNS2 SPON2 SPP2 SPRY2 SPRY4 SPRYD4 SPSB1 SPSB4 SPTSSA SQLE SQSTM1 SRD5A2 SREBF2 SRM SRPRB SRPX SRXN1 SSC4D SSR2 SSR3 ST3GAL6 ST6GAL2 ST6GALNAC3 ST6GALNAC4 ST8SIA3 STAB1 STAB2 STARD13 STC1 STC2 STEAP3 STEAP4 STIL STIP1 STK32A STK39 STMN1 STON2 STPG3 STX1A STXBP6 SUB1 SUCNR1 SULT1B1 SULT1C2 SULT1E1 SVEP1 SYCE2 SYN1 SYN3 SYNE1 SYNE4 SYNPO2 SYP SYT12 SYT9 SYTL2 SYTL5 TACC3 TACSTD2 TAGLN2 TAPT1 TAT TATDN1 TBC1D16 TBC1D30 TBC1D4 TBC1D7 TBCB TBCE TBX19 TBXA2R TBXAS1 TCF19 TCF21 TCHH TCIM TCOF1 TDO2 TDRD15 TDRD6 TDRKH TEAD2 TEC TECTA TEDC2 TEK TENM2 TERT TESC TESMIN TET2 TFPI2 TFRC TGFA TGFBR3 TGM3 THAP8 THBD THBS4 THY1 TICRR TIGD2 TIGD5 TIMD4 TIPE3 TK1 TKT TLCD1 TLCD4 TLCD5 TLE4 TLR1 TLR2 TLR3 TLR4 TLR6 TLR7 TM4SF5 TMC7 TMED3 TMEM100 TMEM106C TMEM119 TMEM132E TMEM147 TMEM14A TMEM150B TMEM160 TMEM182 TMEM191C TMEM192 TMEM198 TMEM200C TMEM201 TMEM220 TMEM25 TMEM258 TMEM26 TMEM266 TMEM45B TMEM47 TMEM54 TMEM65 TMEM70 TMEM71 TMEM74 TMEM74B TMEM81 TMEM82 TMEM9 TMEM92 TMEM97 TMIGD3 TMSB10 TMT1A TNFRSF10D TNFRSF25 TNFRSF4 TNFSF11 TNFSF15 TNN TNXB TOMM40 TOMM5 TOMM6 TONSL TOP1MT TOP2A TOP6BL TP53I3 TP73 TPD52 TPGS2 TPM2 TPPP2 TPRG1 TPRN TPX2 TRABD2B TRAF2 TRAIP TRANK1 TRIB3 TRIM11 TRIM16 TRIM17 TRIM22 TRIM28 TRIM31 TRIM47 TRIM59 TRIM6 TRIP13 TRMT61A TRMT9B TRNP1 TRO TROAP TRPV6 TSACC TSC22D3 TSLP TSNAXIP1 TSPAN11 TSPAN12 TSPAN7 TSPAN8 TTC36 TTC39A TTK TTR TUBA1B TUBA1C TUBB2A TUBB2B TUBB4A TUBE1 TUBG1 TUFT1 TXK TXN TXNL4A TXNRD1 TYMS TYW2 UBAP2 UBD UBE2C UBE2QL1 UBE2S UBE2T UBE2V2 UCK2 UFC1 UGDH UGT1A3 UGT1A4 UGT2B10 UGT2B11 UGT2B7 UHRF1 UNC119 UNC5C UQCC2 UQCC5 UQCRB UQCRH UQCRHL USP2 USP27X USP53 UTP14A VASH2 VBP1 VCAM1 VDR VEPH1 VIP VIPR1 VIRMA VMO1 VMP1 VNN2 VPS28 VPS72 VSIG10L VSIG4 VSTM2L VTCN1 VWA1 VWA7 VXN WDFY3 WDFY4 WDHD1 WDR62 WDR76 WFDC1 WFDC2 WHRN WNK4 WNT11 WNT2 WWC2 XK XRCC2 YBX3 YDJC YIF1B YWHAZ ZBTB7C ZC3H3 ZEB2 ZFP1 ZFP36 ZFP41 ZFP82 ZFPM2 ZFTRAF1 ZFYVE28 ZGPAT ZHX1 ZHX1-C8orf76 ZHX2 ZKSCAN3 ZNF165 ZNF208 ZNF233 ZNF239 ZNF462 ZNF469 ZNF517 ZNF572 ZNF607 ZNF669 ZNF692 ZNF706 ZNF726 ZNF727 ZNF775 ZNF793 ZNF813 ZNF883 ZNF93 ZP3 ZSCAN31 ZSWIM6 ZWINT ZYG11A
